Paper: PMC7110698
Gene lists read by software from the paper's tables and supplementary files (Rummagene). Names were converted to human gene symbols, whatever the organism studied; row order is not kept.

Column: 12967_2020_2312_MOESM4_ESM.docx-0-gene
Caption: and UEP primer. The primers for the 101 SNPs are shown in Additional file **4**  Additional file 4: Table S4. The sequence of 101 SNPs and their primers in multiplex PCR
Genes (63): CHRNA3 AQP2 TIMP1 NFE2L2 ADAM33 FAM227B SOD3 HYKK SFTPD IL13 GC TNF FGF10 TGFB1 PTEN NOTCH4 COL4A3 CSF2 GALNT13 SLC6A4 RARB EPHX1 CTLA4 GPR65 PLA2G2D RPTOR CCDC97 SERPINA1 USP24 ABCC1 FLT1 BMPR2 IL6 ADRB2 CCDC38 ADIPOQ LRCH3 CHRNA5 PDE4D AGER MMP12 CDH13 F2R CXCL8 TLR9 PPARG TNS1 MMP9 CDKN1A SFTPB IREB2 FAM13A MAML3 BICD1 HTR4 IL27 SOX5 BCAS3 SETD7 RNF150 CSMD1 VEGFA SATB1
